Gene lists read by software from the paper's tables and supplementary files (Rummagene). Names were converted to human gene symbols, whatever the organism studied; row order is not kept.

Genes (14): PAX4, HNF1B, HNF4A, HNF1A, NEUROD1, KCNJ11, ABCC8, KLF11, PDX1, INS, APPL1, CEL, BLK, GCK
Column: jpm-12-01762.nxml--Gene_Symbol
Caption: The genetic mutations, diabetic phenotypes, and treatments related to MODY1–14 subtypes are summarized in **Table 1**  Genetic mutations and clinical significance in MODY subtypesHNF4AGCKHNF1APDX1HNF1BNEUROD1KLF11CELPAX4INSBLKABCC8KCNJ11APPL1

Paper: PMC9697644
